Paper: PMC11904956
Gene lists read by software from the paper's tables and supplementary files (Rummagene). Names were converted to human gene symbols, whatever the organism studied; row order is not kept.

Column: CNS-31-e70340.nxml-TABLE_2-Unnamed_0
Genes (31): SAR1A RAB7A CD59 PTPN1 LCN2 RAP2B PLEK CAMP EPB42 CORO1B TGFB1 ELANE UBE2L3 APRT TMSB4X LAMP1 CSRP1 CSK ROCK2 RAB1A EHD1 AGO2 RAP1A VTN RAB14 UNC13D YWHAG ATP5PO TLN1 YWHAH SRC

Column: CNS-31-e70340-s003.xlsx-S3-Unnamed_3
Genes (1433): ACOX1 H4C1 MGST2 PSMB8 WDR77 TRPM4 CHMP4B HK1 EPRS1 ORMDL3 HBG1 RTCB NBEAL2 CAPG GAPVD1 PSMD12 GPS1 DERA CDK5 CYBA PSMA2 DYNLL1 COX4I1 ATP2A2 NCKAP1 STX4 DDX39B CLTC SBDS GSPT1 PLEK COPS6 SNX6 CMPK1 SLC25A6 WBP2 CSNK2A1 GMPR STON2 H3-7 BIK PCBP1 SKP1 ESAM NDUFA5 ARMCX3 KIF20B RPS25 BOLA2 PPP1R7 SLC16A3 VPS35 CALM2 PPA2 SLC25A1 CPT2 NDUFA12 DNM2 GATD3 TGOLN2 MACF1 SEPTIN6 DNAJA1 HBD H2BC15 ESYT2 MICAL1 ACTR1B NCF4 KLC1 PPIA NDUFA13 CCT5 FCGR3B RHOG RAP1GDS1 ARL8A GTPBP2 MYH9 AHSP ENDOD1 GUCY1A1 PEPD ACAA1 MUC5AC F11R HLA-A TUFM RTN2 EEF1D ARRB1 CKAP5 GGACT CRAT ALDH1A1 ALOX5 RPL11 FN3KRP GSTO1 CMTM6 TNPO3 ZMPSTE24 CLIC4 PSMB6 PKM HPRT1 HSPA6 SLC25A24 GET3 OTUB1 GNAS MYO1G PTPRJ COPS5 PKLR NAPA LAP3 LRPPRC BAX CYBB PF4V1 NLRX1 RER1 FHL1 RHOC RAB37 TOMM70 MACROH2A1 TXNL1 VDAC3 SAR1A CLTB RHOF CLINT1 ZYX PLS3 MYLK ST13 PRTN3 SOD2 MYADM TMED9 PRUNE1 CHORDC1 NDUFS3 PSME1 STXBP3 CHMP4A IPO5 LGALS1 ECE1 ITGB5 EXOC3L4 ATP5PD ANXA2 TESC BASP1 CFL1 TIMP3 RAB10 ROCK2 PRG4 LETM1 STK4 APOA2 TPM1 S100A11 PHB1 RPL13A ACTBL2 PSMB9 ATP6V1A ATP5MF PSAP GSS PSMC2 TREML1 SYNGR2 PLSCR1 SKAP2 RPN1 DNAJC13 HK3 GYG1 SERPINB9 TRIM25 NPEPPS NCSTN ACO2 GNAQ GSTP1 RASGRP2 UBE2L3 LRRC57 ATP5PB ARCN1 SLC4A1 GSTM2 CRLF3 DHX9 TOLLIP GC MAPRE2 RAB8B COTL1 ATP5F1B GNB1 PMVK LDHA TALDO1 MYH13 TJP2 VAMP8 WDR1 MICOS10 GSTM1 SLC44A1 USP14 COPB1 TECR C5AR1 PYGL CANX SPTBN2 LAMC1 OXCT1 WDFY1 TM9SF3 UGGT1 LGALS3BP CSK YWHAE HSPB1 DDOST RAB6B AMPD2 LGALSL MYO5A PRKCD HLA-DRA SLC25A20 GSTK1 RPS15A FLOT1 PRDX1 ACTR3 COX7A2 BPI UNC45A CLN3 VIM GSN APEH SRC NDUFB4 HNRNPA2B1 ADD1 DEFA1 PECAM1 UBA1 PDLIM1 SLC25A3 AZU1 LRRC59 HACD3 NCKAP1L NCKIPSD PF4 ANXA5 ADAM10 PFKL ITGB3 TRPC6 DPYSL2 HSDL1 TMEM40 ANO10 EFHD2 SERPINB6 NAP1L1 C9 DCTN2 RUVBL1 ICAM3 EPX MT-CO2 ERMP1 AMBP TSPAN9 ELOVL7 EIF3L NDUFB3 CLTA FARSB RAB1B ERBIN HAGH EIF3B PDCD6IP RANBP1 NAMPT CCS MAP2K1 MYH10 CLU RAB11B LMNB1 NNT AP2A1 SPTBN1 BIRC6 AHSG PEDS1-UBE2V1 NDUFB9 FYN VASP ERAP1 RAP1GAP2 GNAZ WRN SPTLC2 MMP9 RAC2 PACSIN2 AK1 HECTD1 TUBA8 C8G GP9 TAGLN2 FN3K PRG2 ALDH3A2 ACTB PSMB1 SFXN3 ARL1 ARPC1B MYH14 EMD CCT8 FCER1G CEACAM1 MYL4 YWHAZ FKBP2 STOML2 GPX4 WDTC1 ADSL LYN INF2 CLDN5 FASN PPOX RRAS PLP2 MUC5B OGDH RNF123 CCT3 CA2 RAD23B NUMA1 SULT1A4 TMED4 OXSR1 SERPIND1 APOD NAP1L4 CAST LRG1 PADI2 CD47 FIG4 PSMC6 DNAJB2 IDH3A YWHAG TOR4A PLCG2 DDX3X TPM4 PPP3CA RPLP0 PSME2 GRK6 GAPDH GANAB RAP1A FYB1 HSP90AA1 ARF5 ENO1 GPI PSMD6 STX12 HSPA4 EIF4G1 RHCE RAB6A FN1 PIP4P2 TGFB1I1 PDCD6 PSMD5 NUTF2 DNAJB1 UBA5 KALRN HSPA9 TMEM33 CYRIB CD84 PRAF2 APOA1 APOB PSMF1 EHD1 A2M TSPOAP1 MOB1A SEPTIN5 THEM6 SLC25A11 S100P STXBP5 NDUFV1 NDUFB10 DPM1 HNRNPH1 GABRB2 MMP8 RAB31 CTSA ISOC1 TAP1 PGAM1 CYB5B DCTN3 CCDC47 CFH BPGM VCL HBQ1 LANCL1 TBC1D23 RNPEP PTK2 CLIC1 PSMC5 DNAJA2 FAM162A HP1BP3 CAPZA2 H1-3 AARS1 CYFIP2 GLIPR2 DDT STXBP2 SUCLG1 UBR4 CDS2 PLG UQCRC2 ZZEF1 HNRNPD UBE2N RAD23A GP5 FIS1 GIT1 SLC25A5 HGS MT-ATP6 F13B LRBA ATL3 CLEC1B SSR4 EMILIN1 TIMP1 CTSD LTBP1 CA1 GP1BB AIFM1 DECR1 DNM1 HMGN2 CORO1C GDI1 FLOT2 CAMP PKHD1L1 CELSR2 ARPC3 RGS10 LBR MYO1F CRKL SORT1 APOH HLA-E COPS3 NDUFV2 CMIP PGLYRP1 MNDA PPP2R1A ITGA2B CAPZA1 ERMAP HECTD3 SQOR PRKDC SURF4 SRPRB SERPINE2 MMRN1 NME1 EEF2 CD9 TUBB1 EIF2S1 C2CD2L ELANE USO1 C4BPA KRAS NSF ACTN4 MGLL TUBA1A NME1-NME2 ORM1 CPNE1 DYNC1LI1 CUL2 SPCS2 DBN1 UQCR10 CAB39 LBP HSP90AB1 ARL8B APPL2 CS UQCRFS1 A1BG COXFA4 ARHGAP4 SHMT2 CASS4 CAD STOM ME2 ITGB6 WDR44 HBG2 CYC1 TM9SF2 LTA4H GLO1 LTF LYPLA1 HSPD1 ANXA1 TXNDC5 SPTA1 LCN2 ANK3 ASAP1 PPP6C TYMP NHERF1 ASAP2 MBOAT7 MYL6 FBLN5 UNC13D PSMA4 C5 GRN CNDP2 YARS1 VAT1 CYCS ASAH1 SAR1B SERPINB1 TSPAN33 EHD3 TTR PDHB SGTA ELMO1 TPM3 SNX2 ATP2B4 CNN2 SEC11A PDLIM7 ABI1 GBE1 ALDOA PSMA3 MTHFD1 RAB11FIP1 RAB27B PSMA1 SPTAN1 ENPP4 NARS1 DENND3 BSG F13A1 PRPSAP2 ANXA11 ARF6 ARPC5 ARL6IP5 MPP1 CFB STIP1 PSMD1 MT-CO3 IVD TCP1 BST1 GNG2 ITGA5 LGALS3 ANXA6 EIF4A1 GRB2 ECH1 MGAM CPNE2 RAB5C TANC1 SMAD2 MLEC STX11 APOC3 CD63 RAB18 PTPA TXN ACSL1 RAP2B LMAN2 TMOD3 GPX1 ESD LHFPL2 ST3GAL6 PTP4A2 RPS3 NCF1 HMGCL EGF SOD1 RNASE2 BZW1 VAPA ATP1A1 TPD52L2 ITPR2 UQCRC1 FAH CHMP2A C1S STAT5B PPP2R5B NSFL1C MYO1C MAP2K3 PHB2 OPA1 CD226 HSPE1 TMBIM1 ITIH1 MAPK14 PSMA7 GNA13 SND1 NACA USP47 CHCHD3 PFKP FH FLNA RPL13 EEF1B2 ALDH16A1 PTPN11 ARF1 PAFAH1B1 RPS16 STT3A STIM1 AP1B1 ACADM ETFB APOC1 ALAD SAMHD1 SYK ATIC DLD PDLIM5 SUSD1 OSBP EEF1G EPS15L1 VPS13A NIBAN1 COL6A3 PSMD14 GP1BA GNAI2 RHOA TTN PRKCB DOK3 ITGA2 SNCA AP2S1 BRK1 ACADVL MANF NCF2 CERS2 HSP90B1 RBL1 RNF213 C6 UBASH3B ITIH4 RABGAP1 PTPRC NDUFS1 RPN2 HBA1 AP3B1 SEC61A1 TMED5 TPT1 EFEMP1 CORO1B GP6 RPS14 CNP RAB2A FCN1 FHOD1 WASHC5 SEPTIN7 SULT1A1 LXN SCFD1 CAPN1 FTL PTGES3 NAPRT EBP ATP1B3 ATP5F1D PRDX3 AGPS CALR SYNCRIP TMEM43 TMEM63A DMTN ATP6V0D1 PSMD2 PTGS1 ACLY PPIB DDB1 ADRM1 FSCN1 ADH5 CTTN LAMP1 SEC22B SERPINH1 PIP4K2A SNAP23 GNAI3 ACTC1 HACD4 RAB8A VPS45 PFN1 SFXN1 GUCY1B1 ATP11B STRAP LAMP2 XPNPEP1 TUBA1B PRDX6 NIPSNAP2 RAB32 SEC23A UQCRQ ERP29 AGO2 LRRK2 CORO1A AHCYL2 CLC HUWE1 ALOX5AP BCAM TST PCMT1 PCYOX1L ALDH4A1 CYBC1 SRI ATP8A1 TSN HVCN1 ATP5F1A UGP2 ARHGEF1 H1-5 OLA1 TUBA4A CCT2 MPDU1 HSPE1-MOB4 SDHA ANKFY1 ARHGAP1 SH3GLB1 H1-0 PSMD9 PSMD3 UTRN ACOT7 MCU CD59 S100A4 PSMD13 TGFBI MCTS1 HMGB2 ATP2A3 UBAC1 ADD3 KPNB1 RGS18 MYCT1 DYSF SMIM5 HSPA1A PSMB7 ACAP2 RTN4 HDLBP P2RX1 TMEM109 MFSD1 ATP2C1 PAFAH1B3 HINT2 JAM3 PSMB4 CAT ACTN1 TMED10 PPBP SUCLA2 VDAC2 TPP2 RAB1A BID NUCB1 ABHD11 PDIA5 SYPL1 ETF1 MTPN PLBD1 BLMH TMX3 ERLIN2 ATAD3A PPP1CC IDH2 AKT2 LY6G6F P4HB DHRS7 ACTR2 RAB5B CYTH2 ARHGEF2 KIF5B YWHAQ TRIM58 VPS29 GPD2 HSD17B12 CPN2 ARPC2 AP2B1 SH3BGRL RAB4A PITHD1 STK24 SERPINA3 DPP3 AQP1 FLII MTDH TF GCLM PSTPIP2 LCP2 AGK SLC14A1 ITPR1 PDCD10 SERPINF2 MYO18A EIF2S2 CCL5 COX5B PGK1 RAB21 YWHAB S100A8 PRKCSH ECM1 RAC1 STAT3 SPCS3 EIF3K ARAP1 EPB41 DOK2 CDC50A MAOB IPO9 PRG3 VDAC1 DCTN1 PTPN1 ORM2 CUL3 DAPP1 CYB5R1 STAT1 DUSP3 HBE1 PDIA6 ATP6V1G1 PDIA4 SLFN14 PADI4 COX6C LAMA5 NDUFA9 TAP2 HSPA5 RASA3 RAB13 ESYT1 CNST CSNK1G1 CEACAM8 G6PD C3 PSMB5 IQGAP2 RAB7A ITGA6 DLST TPI1 HNRNPU PEF1 HP ILK COPG1 PRKACB PARVB MDH1 HNRNPC REEP5 USP5 HBM SLC2A1 LCP1 PSMB3 MYL12A HADHA RAB14 ARHGDIA AP1M1 RHAG PPP6R3 ATP6V0A1 HSD17B4 RPSA CPN1 TMOD1 TMEM50B PGRMC1 EPB42 CSNK1A1 CPB2 LDHB CYB5R3 CTSG FAM209A APOA4 RUVBL2 ADD2 SSBP1 RARS1 FBXO7 F2 PGRMC2 RTN1 PDIA3 F2RL3 PRKG1 UBA7 CP CDC37 PON1 PPP1R12A PSMC3 IFITM2 DNAJB11 C4B VPS4B CCT6A TGM2 HLA-C NT5C3A SPTB PRPS1 B2M HLA-G DDI2 GNB2 SYTL4 COPA ATP5PO CYFIP1 TMT1A CEACAM6 SAMM50 CPNE3 CD177 NHLRC2 PDE3A ATP5MK AGT PSMA6 TUBB4B ECHS1 HPCAL1 ATP5F1C RPS2 FMNL1 ARHGAP18 MSN MAPRE1 UBE2D2 IST1 ITIH2 AP1G1 SNX3 DDX6 CAPNS1 VTA1 IQGAP1 ANXA3 ITIH3 OSTC PSMA5 AKR7A2 UBE2O VNN2 RALA H2AZ2 APMAP HYOU1 FERMT3 CCT4 GCA PRKCA HADHB SLC2A3 M6PR F5 ABCB6 APRT GMPPA TSPO COX6B1 CPPED1 STK26 H1-10 IMMT DAAM1 TBXAS1 TMED2 CAP1 PPP2CA ABHD14B ACTR1A APOE S100A9 SERPING1 ATL1 AK2 PTPN12 BLVRB SLC29A1 ITGB1 TMED7 RBM34 EYA3 CPT1A APCS MBOAT2 PARK7 NMT1 S100A6 CUL1 MLYCD BCAP29 LANCL2 MTCH2 ARFGEF1 OCIAD1 HNRNPK H2AC14 LMAN1 PSMC4 VPS13C ARPC4-TTLL3 SEPTIN9 WAS VCP USP15 XRCC5 H1-4 CBR1 TUBB BRI3BP BTK MAPK1 NOMO2 CD53 NID1 HSD17B11 ABHD16A CAND1 RNASE3 TMX1 FGA RPS6KA1 TC2N DLAT BROX HSPA8 BIN2 SYNE1 TKT LYZ HMOX1 DIABLO CCT7 SLC9A1 DSTN FCGR2A PRIM2 TUBB6 CD55 MYL9 PGM1 PCSK6 STX7 RENBP UBB PSMD11 COX5A FPR1 KTN1 GOT1 VARS1 TNIK RSU1 ANO6 COPZ1 SYNE2 STT3B RDH11 H2BC21 RNH1 ABCC4 DNM1L COPS2 PSMC1 MAGT1 ITGB2 DOCK10 FBLN1 LDLRAP1 DARS1 TLN2 CALD1 MDH2 SEPTIN11 SH3BGRL3 ERP44 USP9X BCAP31 SERPINA1 LPCAT3 SCAMP2 FGB EIF5A PRKAR1A ACP1 ROCK1 PRKAG1 DIAPH1 KNG1 EIF4G2 SCCPDH HMGB1 SACM1L SNRPD3 PROS1 HSPG2 GSR AHCY SORD CHMP6 VAV1 PPP1CB H3-3B CFHR1 GLUD1 CMTM5 GRHPR SMIM1 CDC42 LRRFIP2 HSPH1 VWF SERPINC1 DBNL GDI2 TKFC SLC44A2 EIF4A2 LIMS1 PPIF PTPN6 CD14 TAOK3 CD36 HBB SYNE3 ANPEP S100A12 TOMM22 LASP1 NPM1 PRDX5 EIF3E XPO1 CD151 CSRP1 ARHGAP45 PGD LOXHD1 IDH1 COMT PA2G4 ATP5MG BLVRA VTN PTTG1IP PRDX4 ANXA4 PRDX2 UBR3 C1QBP PCBP2 AP2M1 COPB2 PDE5A RAB27A CISD2 DMAC2L C4A HPX PSMD7 HBZ RTN3 HADH DAD1 IRAG1 ADCY6 MVP ALDOC PRKAR2B XPO7 EZR RALB TPP1 CSE1L RHEB CD44 PSMB2 DNAJC3 VSIR CTSC PPP1CA ACAT2 CYP4F3 SEC31A MAP2K2 PLEC CASP3 RAN CAMK1 MASP1 GYPA HPSE OLFM4 INPP5D PGM2 SDHB MAGED2 GMFG TUBA1C PIEZO1 LTB4R SELENBP1 NEXN TNPO1 PNP GOT2 IGLL5 ALOX12 PYGB HRG MPO CAVIN2 DCXR ANXA7 RPS19 TGFB1 XRCC6 MAP3K5 CFHR5 SPARC GCLC PAICS VAMP7 PPM1A ACSL4 HSD17B10 MFF SSR1 RAP1B KEL PLA2G4A GAS2L1 PPM1F FTH1 SLMAP ATP6V1E1 C7 C1QC ETFA NDUFB7 SELP PIK3CB ANK1 ITGAM PRKCQ MT-ATP8 EIF2S3 KATNAL2 HTT HLA-B PDHA1 TLN1 UQCRB AK3 SLC4A2 ARHGDIB C8B RPS18 YWHAH TARS1 GNG5 COPS4 TWF2 FGG ATP6V1B2 ICAM4 KIF2A ARF4 TMSB4X CLCN3 IPO7 PEBP1 CAPZB TAPBP NIPSNAP3A RPS9 SLC30A1 POTEE DYNC1H1 FDPS

Column: CNS-31-e70340-s003.xlsx-Revised_S4-Unnamed_3
Genes (251): ECM1 DSTN SEPTIN11 FKBP1A CALD1 LGALSL ARAP1 ATP5PO UBB AGPS SAR1B ENDOD1 ROCK2 HBE1 CLN3 HSPE1 ACTB SRC ARL6IP5 ZYX PEBP1 TUBB1 ACTR2 ARF4 DDB1 SPTB AGO2 ACLY CNN2 BPGM GTPBP2 AMPD2 SPTA1 STAT1 STXBP5 LXN TMSB4X GNG2 USO1 MAOB CA1 VPS13C ELOVL7 TIMP1 CA2 ALDH1A1 UFL1 SUCLA2 GP9 CDK5 RPN2 VCL HBD STAT5B APRT FAM209A CAVIN2 SYPL1 ANK1 C3 VAMP7 RAB13 FERMT3 RAC2 LAMP1 IRAG1 ILK KRAS RDH11 PSME1 HYOU1 SYTL4 LMNB1 RAB1A CSK ESD ALOX12 SKP1 SAR1A BTK GGACT PLEK ATP2B4 PDLIM7 VDAC2 COPS3 RAB14 PRDX2 SLC2A1 LRRC57 CAT EHD1 VASP TYMP AQP1 SH3GLB1 PDLIM5 MAPRE2 ICAM4 CSRP1 HP1BP3 IGLL5 GLUD1 RAB21 SELENBP1 VDAC1 RAP1A NARS1 C5 NNT PARVB TMOD1 ISOC1 TUBA1A PSMB2 DOK2 AHSG SUCLG1 LGALS1 DPYSL2 RPS2 WDTC1 FBLN5 RAB6A SRI HSPD1 RAD23A FLII ITGA2B SYNCRIP ACADM LASP1 SLC14A1 DDX3X ALAD COPS2 TLN1 PITHD1 S100A9 C1QC STX12 HSD17B10 LCN2 EPB41 ITIH2 RAB32 ATP6V1G1 PSTPIP2 TUBA1B SHMT2 IDH2 MPP1 FLNA TUBB4B PGRMC1 PFKP GSN TAGLN2 C9 ERMAP GLIPR2 RAB11FIP1 F13B RHCE TUBA8 HSPA9 C8G ETFA HPSE LAMB1 PSMB6 RPLP0 SKAP2 PSMA2 APEH HSD17B4 DUSP3 COPB2 TMEM109 RSU1 NME1 CLTB MACROH2A1 UNC13D SLC29A1 P2RX1 SERPINA1 UBAC1 PSMA3 UBE2L3 PPA2 LIMS1 SLC4A1 ARF5 PSMF1 KALRN EPB42 STOML2 IQGAP2 CORO1C DMTN LBP AMBP HSPH1 MTHFD1 DLST RAB7A PHB2 FN3K ADD2 PRKCD YWHAH UBR3 LRBA ADD1 YWHAG ARHGAP45 ACO2 NUTF2 CORO1B C4B SNCA RAP2B TAPBP RAB37 FBXO7 TMX3 RENBP SNX3 TGFBI SOD2 PDIA4 CFH UBASH3B ELANE DNM1L PPIF ANKFY1 RAP1GDS1 VTN ATP5F1A TGFB1 PRDX6 C8B PTPN1 CD59 RUVBL1 SLC30A1 ABI1 SFXN3 CAMP

Column: CNS-31-e70340-s003.xlsx-S9-Unnamed_2
Genes (1008): HBM ADD3 PRKCD SLC25A24 F2RL3 APOE EIF2S3 PSTPIP2 RAB10 PSMA3 HSPA1B HLA-A MAVS GDI1 CLIC1 TMBIM1 PAFAH1B1 ERLIN1 CYBB GNAI2 STXBP2 PRG3 C9 ARAF ADD2 SFXN3 EPX BLVRB TJP2 SAMM50 GNAZ GET3 RHOA PSMC2 RPN2 ENDOD1 SYK TUBA3C IQGAP1 RPLP0 YWHAG RHEB SEC13 MPP1 TMEM109 TPM2 ARRB1 VAMP8 HSPA4 SLC75A1 RAB32 TLN1 UNC45A UQCRC1 SSBP1 S100A11 ATP5F1C P4HB RAB8B VCAN ACOX1 IPO7 PEBP1 RAP1B MT-CO2 ESYT2 UQCRB PPIB RARS1 LETM1 RNASE2 HMGN3 TUBB1 DYNLL1 F13A1 ALAD AHCYL2 S100A6 NID1 EHD1 TXN DBN1 ERBIN STK24 ATAD3B NCF2 ARAP1 ADA2 PCBP1 TAGLN2 PLP2 CSK SNW1 PFN1 LTF TMX1 BRK1 RAN CYBA CDS2 VAPA TSPAN14 ATG9A PTPRC DDX1 ERAP1 ITGA2B PRKAR2B TMED9 H2AZ1 PDHA1 CAND1 MYO1F IFITM1 WDR1 FGB PNP TXNL1 VIM CAPNS1 KIF2A CCT6A ATP8A1 MYL9 FN1 HSPE1 PRDX1 HBD LGALSL FKBP2 DECR1 RPS3 CTSG AP1B1 NCKIPSD CALR RAB37 SNCA HSPA8 PDHB ATP5F1A PRKAG2 DYSF NDUFB9 HADHB H2BC11 AQP1 OLA1 CPB2 YWHAH ARF6 EEF1A1 USO1 MYL12A CASP3 COX6C APRT CYCS SUCLG1 ATP5PO CAP1 MEMO1 RALB ITIH4 PSMF1 STEAP3 HMBS SCCPDH LTBP1 CD47 CAMK1 HPX ACO2 ATP2A2 ISOC1 NDUFA9 TPI1 HSP90AA1 ACTN1 PEF1 SEPTIN7 H3-7 HADHA TF GNAQ PDLIM5 TMEM50A HSP90AB1 GNA13 TUBA4A CD59 ESAM C4A ITGA6 LGALS1 GAPDH PDLIM7 HBA2 ACTR2 DTD1 FGG SRPRB TRAP1 ITGB3 TMEM43 LCP1 HK3 ATP6V1B2 ITGB1 SRP14 IDH1 TMEM40 ACTN4 C6 TUBA1C EEF2 MYH9 MPIG6B BSG PABPC1L CLEC1B SLC25A1 NDUFV2 SARS1 GDI2 H2BC12 GYPC GTPBP2 AP2B1 C1QBP HRG ST13 MDH2 COX5A PRKACB C5 ANK1 TMEM63A EIF3D CD9 KRT1 GPD2 LIMS1 VAMP2 RASA3 ROCK2 RPS13 VPS35 KRT6B CASP6 LYZ SOD1 RAB8A BCAP31 VNN2 TSG101 DAD1 DOK3 RTN2 CKAP5 TPM1 SSR4 TUBAL3 SERPINC1 ITIH1 RPSA EIF3M SEC61G PLG ARHGAP4 RAB27A PPA2 PSMC4 PGD DNM1L ILK GOT1 CA1 UNC13D FN3K FTH1 PPBP ETHE1 MMP9 MMP8 MT-ATP6 NCKAP1 NDUFB10 NIPSNAP3A CFHR1 ITGA2 GPX1 CANX CTSA RAB4B ANXA7 SDHB LY6G6F-LY6G6D RAB3D FHL1 PDIA6 HSPD1 GYS1 PTX3 TKT COMT PKM UBE2O CD36 TMEM50B KPNB1 VWF EIF3L CDC42 NBEAL2 PSMC6 PRKCB COTL1 GSTM3 HMGCL CCT7 ANXA11 LAMP1 BST1 HP CCL5 STAT1 GUCY1B1 ACAA1 RNH1 MAGED2 CAPZB RPS10-NUDT3 PIP4K2A RHAG ARF4 SLC29A1 HSPA5 B2M CCT8 IQGAP2 GNB1 COX7A2 CA2 IPO5 TGFB1I1 HNRNPM UQCRC2 DENND3 PPIF LYN TXNDC5 OLFM4 RPL11 DEFA1 NME1 RSU1 GSR HSD17B11 ALDOC LRBA CYC1 CLTA COPB2 RAB31 YWHAQ PROS1 ARG1 GMPR CCT3 TYMP SND1 ZYX RAB7A TGFB1 ATP1A3 MYADM S100A4 ALOX5AP PSMA7 PTPN6 FH STOML2 PYGB EPB42 ACSL4 CBR1 DUSP3 RETN PLCG2 GSTM5 PRKCSH COPA GYG1 DAGLB STX11 KRT9 C4B_2 ATP5PB DYNC1H1 SERPINA3 H4C1 APOC1 CDIPT CD44 NAPRT LBR LOC102724023 HACD4 MAPK14 CP TUBA1A CLC ARPC3 RPL14 NSF APEH HSDL1 CEACAM6 ITIH2 STX7 LTA4H UBASH3B MYL4 UBE2N CSRP1 FHOD1 PAFAH1B2 VAT1 VASP RTN3 S100A8 ATL1 ACTB BLVRA PSAT1 ELANE FCER1G UCHL5 GCLM NAPA CPT1A RAB14 GAS2L1 DLD CD226 AGT DSTN AZU1 OXSR1 NAP1L1 APOA2 AMPD2 PMVK SEC11A COXFA4 LONP1 SLC2A3 PRAF2 PLEC LASP1 UBE2L3 SDCBP VDAC2 GP5 PADI2 PDIA3 ANO6 SNAP23 SPTA1 LMAN2 HSD17B4 REEP5 PSMD3 PRDX2 UBA1 MAPK1 ANXA1 MMRN1 ARHGAP18 C3 PFDN5 FGR FCGR3B TMOD1 PTPN11 TSPO RRAS XPNPEP1 FERMT3 CLU EHD3 OGDH IGLL5 MAOB DBNL BCAM MAPRE2 HBB ATP5PD PSMC3 AKR7A2 COPG1 ATP6V1E1 DNM2 IL33R LDHB ACTR1A PDCD6IP WDR44 PRDX3 DIAPH1 LCN2 ARHGDIA APOH ARF3 NDUFA12 CAVIN2 SLC25A5 PPP6C SH3BGRL MDH1 HLA-C HYOU1 YWHAB TMED7-TICAM2 FLNA SERPINB1 RUVBL2 GOT2 RNASE3 PAICS CHIT1 SAR1A DNAJA2 DPYSL2 FCGR2C GLIPR2 AK2 ADD1 TBXAS1 APCS PF4 GP1BA SEC61A1 S100A12 GSN EIF5A2 PGRMC2 MTHFD1 GCA SLC25A6 TALDO1 NEXN ST3GAL6 ASAP1 PCYOX1L SEPTIN2 SLC25A11 TM9SF2 STK26 SFXN1 UGP2 MTPN THBS1 ACTG1 CORO1A OSTC ADH5 COPB1 LCP2 CD151 PDIA4 SEC24C GLUD1 ORM1 HPCAL1 FBXO7 PADI4 RABGAP1 ATP5MK GPI PPP2R1A FCN1 CPNE3 ARPC2 COPS3 PRUNE1 ATP6V0D1 CALD1 SPTBN1 RASGRP2 KNG1 ATP5F1B ANPEP MOGS ABCB9 CCT4 DNAJB11 AIFM1 MPO RAB21 PRDX6 IDH2 ALDH1A1 PARK7 HNRNPD RTN1 DCDC1 GC ANXA6 DMTN CFH KIF5B RAB5C ATP6V0C ANXA2 CYB5R3 SNRPD3 CD177 BIN2 EMILIN1 ACSL1 AK1 CNIH4 PSMD6 DDOST PPP2CB LDLRAP1 ATP6V1C1 CISD2 VCP CNN2 VTN RAB1A H3-3B SACM1L NRAS AP2A1 C4BPA PSMC5 ALDOA EFEMP1 PPIA EIF4A1 PTGS1 M6PR RHOG TAP2 CHCHD3 HAGH YWHAE PFKP H1-5 DEFA3 RAC1 RAB6B SKAP2 LBP GRB2 PFKL AGO2 ECH1 SRC NAMPT OTUB1 DCXR PTTG1IP PSMD2 TMOD3 FLOT2 STAT5B ACLY TTYH3 CAST HBQ1 MCU RPS20 GSTK1 CYFIP1 TMED2 PTPN1 SEC22B HBE1 PPP3CA SELENBP1 LAMTOR3 ECM1 TRPC7 CCT2 HPRT1 LDHA PGAM1 GUCY1A1 RTN4 TCP1 EMD GP9 SPCS3 PPP1CA ARL8B PLBD1 GSTO1 GNB2 ESYT1 ALB ATIC ATP5MF-PTCD1 KRT31 RAB18 AHCY ATP6V1A SERPINH1 DHRS7 SEMG1 PSMD5 CPPED1 PSME1 CPN1 NME2 GMFG HNRNPK MSN SERPINA1 FLII SYNCRIP DUS4L-BCAP29 MGLL TOR1AIP1 F2 CORO1B MACROH2A1 NPEPPS PRPS1 RALA SELP KRT77 HSPA9 MLEC CRKL CFL1 CMTM5 PRKACA CYB5R1 ARCN1 ARHGAP45 RAP2B GNG5B PDLIM1 SEC23B MNDA PANX1 TMSB4X KRT14 GNAI3 SERPINF2 YARS1 SOD2 STIP1 TPM3 HSPB1 ACTR3 GNG2 UGGT1 ATP5ME GANAB PLEK PSMD11 HPSE NAGK SLC4A1 PYGL BRI3BP PSMD1 PGLYRP1 VDAC1 BTK CPNE1 DLST CHMP1A NACA SERPING1 TBC1D31 MVP LMAN1 PPM1F SPCS2 AMBP ALOX5 CAMP TUFM CNDP2 TMED10 EEF1G ACADVL BPGM SRI ANXA3 PGRMC1 ATP13A1 CNRIP1 MYCT1 PTPRJ ATP2A3 C1QC NPLOC4 MYL6 PPP1CB XPO1 TMED5 ACSL5 PDIA5 IGLL1 COPS5 VCL IRAG1 EFHD2 YWHAZ PSMA5 ETFB RAC2 STT3B GP1BB PLXDC2 HSD17B10 PTP4A2 RENBP DCTN2 MYO18A BPI CAT TKFC ATP5F1D RAP1A LARS1 AHSP CD63 PHB2 ITGAM HSP90B1 UBA7 ERP44 PSMA6 RDH11 PLA2G4A ADAM10 SERPINA4 RPS9 A2M INF2 PRKAR1A CORO1C EIF2S1 KRT10 PRDX5 TPST2 CLTC HNRNPA2B1 HBA1 HSD17B12 CCT5 NNT FASN TPM4 BLMH COPZ1 NCKAP1L APMAP TOR4A SLC25A3 APOA1 ABHD16A ARHGAP1 TMT1A RPLP2 EPB41 MGST2 SDHA DET1 CTDSPL H1-3 SEPTIN6 CALM1 ERH FIS1 TUBA8 AP1M1 PSMB6 RAB4A DARS1 CHMP4B LGALS3 PSMC1 APOA4 PSMB3 PSMA4 KALRN PARVB F5 NCF4 HLA-B RUVBL1 SPTB ANXA5 RAB27B SH3BGRL3 TUBB4B BASP1 PECAM1 SYTL4 ENO1 VDAC3 DCD RAB1B SLC22A10 TSPAN33 ITGB2 TARS1 STK4 TWF2 PRDX4 PHB1 USP14 ALOX12 RHCE SORT1 SHMT2 ABI1 RAB6A KRT2 HNRNPU GYPA SULT1A2 EEF1D RTCA EPS15 STIM1 ME2 UBAC1 CLDN5 TSPAN9 CAPN1 SCP2 RAB5B SLC2A1 COX4I1 ARPC5 ARPC4-TTLL3 FGA TST LRRC59 SLCO1B3 F11R S100A9 PRG2 VSIR STOM CAPZA2 SQOR ARL6IP5 DNAJC13 NDUFA5 ETFA UBB ANXA4 PSMB1 TGM2 SERPINB6 FCGR3A PGK1 PF4V1 ARPC1B HK1 SSR1 TUBB PGM1 PDE5A RTRAF LAMP2 RPN1 CS GSTP1 RAB11A PSMD12 ARHGDIB USP5 SLC16A3 CHMP6 CASS4 G6PD MYLK PACSIN2 NARS1 PCBP2 CAPZA1 PRTN3 CD84 NDUFS3 ACADM WDR11 RIMOC1 CYBC1 STT3A FLOT1 ACP1 S100P ACTA1 NDUFV1

Column: CNS-31-e70340-s003.xlsx-Revised_S10-Unnamed_2
Genes (428): GNAI3 MYLK DYNLL1 TTYH3 APMAP CAVIN2 TSPAN14 LRRC59 MTHFD1 ATP5PO TGFB1 TM9SF2 ATP2A3 PDLIM5 ATP5F1D ITGAM YWHAZ PLEK PDLIM7 PF4 TPM3 NAGK HSD17B10 LYZ FCN1 NEXN THBS1 TUBB4B CD44 SULT1A2 RAB6A H3-7 EIF3D PLEC USP5 RAB7A SFXN3 TMBIM1 BST1 HADHB EIF5A2 TMEM50A PRKAR2B SOD1 VCL EPS15 DPYSL2 RAB5B ALDOA KRT14 RAB1A SORT1 FHL1 MAPK1 NPLOC4 ADH5 HSDL1 ARF3 FASN CHMP1A RAB4A PADI4 DAD1 CTDSPL SCCPDH ATP5F1C BLMH HSPA4 PLBD1 SLCO1B3 PPA2 PTPN6 TMSB4X PTPN1 EMILIN1 TMED9 APEH C4A CAP1 AP2A1 HMBS CALD1 USP14 VPS35 MYCT1 ATP1A3 EIF4A1 SAR1A YWHAB EEF1A1 UBE2O SKAP2 ACTR1A CDC42 YWHAQ F2 FLOT2 STIP1 PLP2 CRKL RAB18 VAMP8 OLA1 NRAS ADAM10 LY6G6F-LY6G6D YWHAG NNT PSMD6 BSG ELANE COPS5 SERPING1 TAP2 INF2 CNN2 ARHGDIA SEPTIN7 PRDX1 CPNE1 RAB14 SPTBN1 SEC61A1 RAB11A UNC13D LIMS1 ARHGAP18 PSMC4 UBA1 NDUFV2 PPP2CB KRT6B GMFG SEPTIN6 CAMP GSTP1 DBN1 WDR1 PFKL RAN MMP9 MMRN1 RAB10 DSTN EHD1 HSPA8 SERPINC1 EPB42 TPM1 KIF2A RAB8A H4C1 PSMA5 PRKAR1A STOM RABGAP1 PFKP PSMA4 DUSP3 CPNE3 DCXR RAP2B TXNL1 MPO PRDX6 ETFB ALDOC LGALS3 OGDH GYS1 MDH1 ARAP1 ATL1 IPO5 HSPA1B SELENBP1 HNRNPM RAB8B SPCS3 SFXN1 DOK3 FERMT3 PEBP1 CSK SH3BGRL3 ACTG1 LCN2 MTPN FN1 PSMD11 PDIA3 AK1 PSMC1 RDH11 PDLIM1 ATIC GNB1 XPO1 BIN2 ARPC3 NID1 CPPED1 GNAZ CFHR1 YARS1 CFH PSMF1 SYK COPZ1 TOR4A TUBA1A ZYX BPI HBQ1 RAB27A IRAG1 IPO7 CALM1 DYNC1H1 CCT7 CASS4 SSR1 RALA ARL6IP5 ACTR3 RAP1B RIMOC1 ITGB2 CD84 ESYT2 MPIG6B C1QC EEF1G TST PGRMC2 ACLY RTN1 VASP H2AZ1 LRBA PTP4A2 MAPK14 DARS1 PYGB TSPO ALOX5AP AKR7A2 DYSF UBE2L3 C1QBP LGALSL TJP2 AMPD2 SEC24C SYNCRIP H3-3B AHCYL2 ARPC2 GRB2 PPP1CB AGO2 ATP6V0D1 RAB27B ERLIN1 GYPC VAMP2 LTF RSU1 ACTN1 KALRN EHD3 PDHA1 NSF CASP3 PRUNE1 CLIC1 ARF6 ROCK2 FHOD1 TLN1 CBR1 TOR1AIP1 LTA4H CMTM5 ARRB1 APRT PSMB1 PFN1 PPP3CA HSD17B12 UQCRC1 IGLL1 PSMC3 RNH1 APOA2 PCBP1 EIF3L NCKAP1L CD63 H2BC12 MEMO1 CEACAM6 UQCRB SPCS2 TAGLN2 STX11 LAMP1 YWHAE ABHD16A CORO1B ANXA7 CD59 NCF2 GSTM3 RARS1 SERPINB1 M6PR DCTN2 VNN2 RUVBL1 CYBA PSMD1 MYADM VTN LCP2 MGLL OXSR1 SRC EIF2S3 PGLYRP1 GLUD1 COMT GNG5B ECM1 FLNA NBEAL2 CYFIP1 ILK SLC25A1 PRKACB PRDX5 EIF3M GSN MMP8 DNM1L PSMC6 PRPS1 H2BC11 UBA7 GET3 PSMA3 CLTA SH3BGRL UGGT1 CYB5R1 CLTC PAFAH1B1 COPS3 ETHE1 HLA-B LAMP2 NME2 BRK1 AP1B1 RASGRP2 ARHGDIB PAFAH1B2 DNM2 CAMK1 STXBP2 FH YWHAH LMAN2 HSP90AB1 BLVRA CTSA PARVB CSRP1 PGM1 GCLM ATP5MK XPNPEP1 MAPRE2 CYBC1 CCT2 GNG2 CAPZA1 SEC22B PRKCSH CD47 RUVBL2 PDE5A ETFA RAP1A PGD MYL12A PSMA7 EMD SDHB PTX3 ARHGAP1 GCA AP2B1 RAB1B RAB6B TUBB ANXA4 SSR4 STK24 CFL1 GYPA LMAN1 PKM SQOR CAPNS1 GSTK1 PMVK FLII HSP90AA1 DBNL CDS2 PSMC2 CISD2 TUBA8 CCT3 RENBP CTSG OTUB1

Column: CNS-31-e70340-s003.xlsx-S13-Unnamed_2
Genes (94): HLA-A FAP HBG2 CPS1 GLRX PRDX6 LAMA2 ALDH1A1 ANGPTL3 TPT1 CTRB2 SELL PCSK1N KRT1 SMOC1 PCDH18 MRC1 IGFBP6 HBD HPX UBE2L3 CD5L FABP1 HSP90B1 CDH5 HNRNPA2B1 THBS1 TLN1 AFM HNRNPD APOA5 APOA4 STX11 PGLYRP2 MYLK MDH2 GANAB CSF1R BPGM YWHAH LDHB GC PAPLN KRT2 C4A TAGLN2 RPS28 HBA1 APOA2 RAC1 RPS16 LRG1 ADH1C KRT80 CALU PLG GAPDH CAT VWF ORM1 ITGA6 MPO FHAD1 APOA1 SERPINF2 NPEPPS KLKB1 BLVRB RAB5C PLEC LYVE1 VEGFA CALR LPL HSPD1 SERBP1 VCP PDIA3 RAB11A BNC2 HTT PNP TREML1 SEMA4B PSMC5 DCN CA2 MDH1 CA1 CPB2 RAB1A RHOA PRDX2 PRTN3
